Paper: PMC8562389
Gene lists read by software from the paper's tables and supplementary files (Rummagene). Names were converted to human gene symbols, whatever the organism studied; row order is not kept.

Column: Supplementary_Data2.xlsx-Prediction-Unnamed_1
Caption: databases (starBase, DIANA and NPInter) were used to predict the target miRNAs of GAS5 (**Table SI**)
Genes (108): ACTB, ADAMTSL1, ADD3, AEBP2, ARL15, ASXL2, ATP2B1, ATXN1, BHLHE22, BRWD3, BTG3, CAMKK2, CCDC106, CCDC88A, CCN2, CDC42, CGGBP1, CLIP3, CLK2, CREBL2, CRIM1, CSRNP3, CTDSPL, DDX42, DIP2C, DPP10, DUSP16, EHMT1, EPB41L1, ETV6, FCHSD2, FNBP1, FOXN1, GAB1, GAB2, GCLC, GIGYF1, GLRB, GRHL2, HCN4, HDHD2, HIF1A, HMGCS1, HSF2, IGF2BP2, IRF2, KDM2A, KDM5B, KLHL20, KMT5A, LIN28A, LTBR, MAN1A2, MDGA1, MEF2D, MEIS1, NAV1, NEDD9, NEUROD1, NR3C1, NREP, NRG1, PACSIN1, PAPPA, PARP6, PDE4D, PDZD2, PHF2, PHF20L1, PIAS3, PLAG1, PRICKLE2, PSD3, PSME3IP1, PTGFRN, PURB, QKI, RAB11FIP2, RAB5C, RABGAP1, RUNX1, SAR1A, SATB1, SH3BP4, SH3RF1, SIM2, SLC17A9, SMAD2, SOCS5, SON, SOX21, SRSF7, STK4, SUCO, TAOK3, TEX2, TRIB2, TRIM2, TRIOBP, TSHZ3, UBE2G1, USP6, VPS54, WSB1, XYLT2, YPEL5, ZBTB4, ZNF367

Column: Supplementary_Data2.xlsx-Prediction-Unnamed_2
Caption: databases (starBase, DIANA and NPInter) were used to predict the target miRNAs of GAS5 (**Table SI**)
Genes (902): AAK1, ABHD13, ACTB, ACVR2A, ACVR2B, ADAM9, ADD1, ADD3, ADNP, AEBP2, AGO2, AGO3, AHNAK, AHR, AJUBA, ALCAM, ALDOA, ALKBH4, ALYREF, ANKRD13C, ANKRD52, ANO6, AP3S2, APEX1, APH1A, APH1B, APLP2, ARAP2, ARC, ARF6, ARHGAP1, ARHGAP12, ARHGAP5, ARHGEF26, ARID4B, ARL5B, ARL6IP1, ARMC8, ASB1, ASCC3, ASH1L, ASPM, ASPSCR1, ATF1, ATF7IP, ATL2, ATP13A3, ATP2A2, ATP2A3, ATP2B1, ATP5PF, ATP6V0E1, ATP6V1C1, ATRNL1, ATXN10, ATXN2L, ATXN7, ATXN7L3, AUP1, AXIN2, B4GALT1, BABAM1, BACH1, BAG5, BAP1, BAZ1B, BAZ2A, BBX, BCL7A, BEX1, BICD2, BIRC2, BLTP1, BMP4, BNC1, BOD1L1, BRAF, BROX, BRPF3, BRWD1, BSN, BTBD1, BTF3L4, BTG2, BTG3, BUD23, C10orf88, C11orf58, C12orf76, C2CD2, C2CD5, C2orf69, C5orf22, CA12, CACNB4, CAD, CALM2, CAMK2N1, CAMTA1, CAPN15, CAPN7, CARM1, CASP2, CASP7, CBFA2T2, CCDC137, CCN2, CCNB1, CCND1, CCND2, CCNG1, CCNH, CCNI, CCNL1, CCNL2, CCT7, CD164, CDC42SE1, CDC73, CDCA2, CDCA4, CDK12, CDK19, CDK4, CDKN1A, CDKN1B, CELF1, CELSR2, CEMIP2, CEP44, CERK, CFAP36, CFL2, CHD9, CHML, CKAP2, CKAP5, CLIC4, CLIP1, CLIP3, CLIP4, CLN8, CLPTM1L, CLTC, CNOT1, CNOT11, CNOT4, CNOT6, CNOT9, COG3, COL12A1, COPA, COPB1, COQ10B, COX7B, CPD, CPT2, CREBL2, CREBZF, CRIM1, CRISPLD1, CSDE1, CSNK1A1, CSNK2A1, CSTF2, CTDSP1, CTNNA1, CTNNB1, CTTN, CWC15, CYB5R1, CYP39A1, DAD1, DAPK1, DAZAP2, DCAF17, DCAF7, DCAF8, DCAKD, DCLRE1B, DCTN5, DCUN1D3, DDB1, DDR2, DDX5, DDX51, DDX6, DENND4A, DESI2, DFFA, DGAT1, DGCR8, DHCR24, DHDDS, DHX8, DICER1, DIPK1A, DMPK, DMXL1, DNAJC16, DNAJC27, DNAL1, DNM3, DPP8, DR1, DUSP1, DUSP3, DYRK2, E2F1, E2F7, ECHS1, EEF2, EFCAB14, EFR3A, EFTUD2, EHMT1, EIF1, EIF2AK2, EIF4EBP2, ELAVL1, ELK4, ELOVL5, EMC10, EML2, EMP2, ENC1, ENPP1, ENPP2, ENTPD7, EPDR1, EPHA4, EPHA7, EPM2A, ERGIC1, ERI1, ERLIN1, ERO1A, ESD, ESRP1, ETV3, EXO1, EXOSC6, EZR, FAM114A1, FAM174A, FBN2, FBXL3, FBXO28, FBXO30, FHIP1A, FHIP2A, FKRP, FMC1-LUC7L2, FNDC3A, FNIP2, FOSL1, FOXK2, FOXN2, FUBP1, GAL, GALNT1, GAN, GAPDH, GCLC, GDF11, GFPT1, GGH, GIGYF1, GINM1, GINS1, GIT2, GLO1, GLYR1, GMPS, GNAS, GNE, GNG12, GNL1, GOLGA4, GORASP2, GPBP1, GPR176, GPRC5A, GPRIN3, GPSM1, GRIN2A, GRPEL1, GSPT1, GTF2A1, GTPBP3, GUCY1A1, H1-0, H2AX, HCCS, HCFC1, HCFC2, HDAC5, HIF1A, HIF1AN, HIPK2, HIVEP1, HLA-DQA1, HM13, HNRNPA2B1, HNRNPD, HNRNPL, HOXA9, HOXC10, HSF2, HSPA13, HSPA8, HSPH1, HUWE1, HYOU1, IARS1, IBTK, ICMT, IDS, IER5, IGFBP4, IKZF5, IMMT, INO80D, INSRR, INTS14, IPO7, IQGAP3, IRF2, IRS4, ITGA2, JMY, JUN, KANSL1, KAT6A, KCNG3, KCNH4, KCNJ2, KCTD12, KDM1A, KDM3A, KDM5B, KDSR, KHDC4, KIF14, KIF1C, KIF20A, KIF21A, KIF5A, KIT, KLC1, KLF10, KLHDC10, KLHL14, KLHL15, KLHL20, KLHL23, KLHL31, KMT2A, KPNA1, KPNA3, KPNA6, KPNB1, LACTB2, LAMTOR1, LARP1, LARP4B, LCOR, LDLR, LGR4, LIF, LIMK1, LIN54, LLPH, LMNA, LMNB1, LMNB2, LMO4, LRRC59, LRRC8D, LRRN3, LSM14B, LTB4R2, LY75, LYN, LYPD3, LYPLAL1, M6PR, MAFK, MAGEB2, MAMLD1, MANEAL, MAP1B, MAP3K1, MAP3K2, MAP3K21, MAP3K9, MAP4K4, MAP7D1, MAPK14, MAPK1IP1L, MAPK8, MAPK8IP2, MARF1, MARK2, MATCAP2, MBD2, MBD3, MBNL1, MBNL2, MCL1, MCM9, MCMBP, MDM2, MED23, MED28, MED6, MESP1, MEX3B, MFAP1, MFAP3L, MGAT4B, MIA3, MID1, MIGA1, MIMS2, MINDY2, MKRN1, MKRN2, MLXIP, MOB1A, MOB1B, MOSPD2, MOV10, MRPL35, MRPL42, MSMO1, MTHFD2L, MTMR4, MTPN, MYADM, MYDGF, MYG1, MYL9, NAA11, NAA50, NAAA, NAB1, NAE1, NCKAP1, NCOA6, NDEL1, NDFIP1, NDST1, NDST4, NDUFA11, NDUFV3, NEDD4, NEK7, NEO1, NFATC3, NFE2L2, NFIC, NHSL1, NIP7, NIPA2, NIPAL3, NIPBL, NKTR, NOL9, NOTCH2, NPTN, NR1H2, NR3C1, NR6A1, NSUN7, NT5DC2, NUCKS1, NUFIP2, NUP107, NUP160, NUP214, NUP50, NUP54, NUP93, OCLN, OGA, OPA1, ORAI3, ORC2, ORC5, OSBPL11, OTUD4, OTUD6B, OXNAD1, OXR1, P4HB, PABPC1, PAFAH1B1, PAK2, PANK3, PARD6B, PARG, PARPBP, PATJ, PBRM1, PCDHA9, PCDHGB2, PCF11, PCGF3, PCMTD2, PCTP, PDE4D, PDIK1L, PDLIM5, PDPR, PDS5B, PDSS2, PEG10, PELI1, PES1, PFKP, PHC2, PHC3, PHF12, PHF19, PHF20L1, PI4K2A, PIPOX, PKD1, PKD2, PLAG1, PLEKHA6, PLEKHG1, PLEKHG2, PLEKHJ1, PLXNA1, PNISR, PNPO, PNRC1, POFUT1, POGZ, POLI, POLR3G, POU2F1, PPIF, PPM1D, PPP1CB, PPP1R15B, PPP2R1B, PPP2R3A, PPP6R3, PRDM11, PRDX1, PRDX3, PRELID3B, PRKCD, PRKDC, PRMT5, PROSER1, PRPF8, PRR12, PRRC1, PRRC2B, PRRX1, PRSS12, PSAT1, PSG4, PSMB1, PSMC2, PSME3IP1, PTAR1, PTBP3, PTGFRN, PTP4A1, PTPN12, PTPN13, PUM1, PURB, PYGO1, QSOX2, RAB14, RAB18, RAB5A, RAB5C, RAB9A, RABEP1, RAD51AP1, RAD51C, RALGAPA2, RAPGEF6, RASA2, RB1, RBBP6, RBM14, RBM23, RBM26, RBM3, RBM38, RBPJ, RC3H1, RCOR1, RDH10, REEP5, REV3L, RGMB, RHPN2, RICTOR, RIT1, RMDN1, RMND5A, RNF103, RNF145, RNF146, RNF157, RNF187, RNF213, RNF38, ROR1, RORA, RPL17, RPL30, RPL7L1, RPS6KL1, RPS9, RRM2, RTRAF, RUNX1, RXFP4, SAE1, SAMD12, SAMTOR, SAR1A, SASH1, SATB1, SATB2, SCFD1, SCML1, SCRN3, SCYL3, SEC22C, SEC23A, SEC23B, SECISBP2L, SEL1L, SEMA7A, SERBP1, SERTAD3, SETD1B, SETD5, SF3B1, SFPQ, SGSH, SH3BP4, SHANK2, SHISA5, SIGMAR1, SIM2, SIN3B, SLC16A1, SLC16A6, SLC20A2, SLC25A37, SLC2A8, SLC30A1, SLC30A7, SLC35B4, SLC35F5, SLC39A14, SLC41A1, SLC5A3, SMAD2, SMAD7, SMARCA5, SMARCC1, SMARCD1, SMC6, SNIP1, SNRK, SNRNP40, SNRPA, SNRPB, SNX1, SNX13, SOBP, SOCS5, SOCS6, SORBS3, SOX12, SPATA13, SPEN, SRCAP, SREBF1, SRGAP1, SRGN, SRP14, SSH1, SSX2IP, STAM2, STARD3, STARD7, STAT3, STK17A, STK4, STMN1, STX12, STX6, SUMO1, SUPT16H, SUPT4H1, SUPT7L, SURF4, SYNM, SYT16, TAF5L, TANC1, TAOK1, TAOK2, TAPBP, TASOR, TASOR2, TATDN2, TAX1BP1, TBC1D1, TBC1D20, TBC1D9, TBC1D9B, TBPL1, TCEA2, TCP1, TENT2, TFAP2A, TGFB1I1, TGIF2, TIMM17A, TIMP2, TIPARP, TJAP1, TLK1, TM9SF2, TMBIM1, TMBIM6, TMED2, TMED7, TMEM121, TMEM170B, TMEM181, TMEM205, TMEM209, TMEM248, TMEM250, TMEM267, TMEM64, TMEM87B, TMEM97, TMEM9B, TMPO, TNFAIP3, TNKS2, TNPO1, TNPO2, TNRC6A, TNRC6B, TOE1, TOMM70, TOR1A, TOR1AIP2, TOR1B, TPGS2, TPPP3, TRAF5, TRAM2, TRAPPC10, TRAPPC14, TRIB2, TRIM22, TRIM27, TRIOBP, TRIQK, TRPS1, TSHZ1, TSN, TSPYL1, TTF2, TTL, TUBB, TUBB3, TUT1, TWF1, TXLNA, TXNDC12, TXNIP, U2AF1, UBAP1, UBE2B, UBE2D3, UBE2R2, UBE2Z, UBE3C, UBTF, UHMK1, ULK1, UNG, UPK3B, URI1, USO1, USP37, USP9X, UTP14C, UVSSA, VASP, VCAN, VCP, VEZT, VGLL4, VMA21, VPS25, WASL, WDR26, WDR33, WWTR1, XPO1, XYLT2, YARS1, YLPM1, YOD1, YPEL5, YRDC, YTHDF1, YTHDF3, YY1, ZBTB4, ZBTB7A, ZBTB8A, ZBTB9, ZC3H12C, ZC3H14, ZC3H18, ZC3HAV1, ZCCHC14, ZCCHC3, ZDHHC1, ZDHHC17, ZDHHC20, ZFP36L1, ZFP69, ZFP69B, ZFP82, ZFP91, ZFYVE26, ZHX3, ZMAT3, ZNF100, ZNF107, ZNF12, ZNF134, ZNF146, ZNF148, ZNF160, ZNF180, ZNF182, ZNF217, ZNF24, ZNF253, ZNF264, ZNF280B, ZNF280C, ZNF281, ZNF320, ZNF33A, ZNF367, ZNF417, ZNF43, ZNF430, ZNF451, ZNF470, ZNF493, ZNF507, ZNF519, ZNF549, ZNF564, ZNF566, ZNF585B, ZNF587B, ZNF626, ZNF629, ZNF644, ZNF654, ZNF678, ZNF681, ZNF703, ZNF711, ZNF714, ZNF716, ZNF724, ZNF728, ZNF778, ZNF813, ZNF85, ZNF91, ZNFX1, ZSWIM5, ZSWIM6

Column: Supplementary_Data2.xlsx-Prediction-Unnamed_3
Caption: databases (starBase, DIANA and NPInter) were used to predict the target miRNAs of GAS5 (**Table SI**)
Genes (526): ABCA9, ABCC2, ABCC3, ABHD13, ABTB2, ADAMDEC1, ADAMTS9, ADAT2, ADCY4, ADCYAP1, ADD2, ADD3, ADPRH, AFF1, AJUBA, AKR1D1, ALCAM, ANAPC1, ANK1, ANKRD13C, ANKRD50, ANO3, AP3S2, AQP9, ARHGAP28, ARL15, ARPIN-AP3S2, ASB3, ASTN1, ASXL2, ATL2, ATM, ATOX1, ATP13A4, ATP2B1, ATRNL1, ATXN1, ATXN1L, ATXN2L, ATXN7, BAALC, BBX, BEND3, BHLHE22, BMP2K, BRAF, BRPF3, BRWD1, BRWD3, BTF3L4, BTG3, BTN1A1, C10orf105, C11orf87, C1orf21, C22orf31, C3orf49, CA12, CA13, CAD, CAMK1D, CAMK2N1, CARD19, CASTOR1, CBLN2, CBX5, CCDC30, CCDC7, CCN2, CCND2, CCPG1, CDC42, CDH6, CDK19, CEMIP2, CENPC, CEP68, CEP85L, CFAP20DC, CGGBP1, CHRM2, CLCN4, CLK1, COG1, COMMD2, CRB1, CREBL2, CRIM1, CSRNP3, CSTF2, CTDSPL, CTF1, CYB561A3, CYP4F11, CYP4X1, DAAM2, DAB1, DAD1, DCAF7, DCP2, DCUN1D4, DDX18, DDX41, DENND3, DICER1, DIP2C, DIRAS2, DNAI2, DNHD1, DSC1, DSG4, DUSP5, EFS, ELAPOR1, ELK4, ENC1, ENDOD1, ENTPD1, EPB41L1, EPHA7, ERI1, ERICH3, ERLIN1, ESCO2, ESR1, ETV6, EYA4, F3, FAF1, FAM229B, FAM3C, FAM8A1, FAM9B, FANCI, FBP1, FBP2, FBXL5, FBXO28, FBXO30, FCHSD2, FER, FGF1, FKTN, FLT1, FMN1, FNBP1, FNDC3A, FNDC3B, FNTB, FOSL2, FOXP2, FRS2, FRYL, FSD2, FZD3, G6PC3, GAB1, GABRA4, GCLC, GIGYF1, GK, GLRB, GMCL1, GMPR, GPATCH2L, GPR151, GPR158, GPR61, GPX2, GSK3B, GSTM2, GUCY1A2, GUF1, HCFC2, HDHD2, HDX, HEATR6, HEXIM1, HEY1, HHIPL2, HIF1A, HIVEP1, HLF, HMBOX1, HMG20B, HMGCS1, HPSE, HRK, HSF2, HSF5, HTN3, IFIH1, IFNAR2, IGF1, IGF2R, IKBKE, IL15, INO80D, INPPL1, IPMK, IQSEC3, IRF2, ITGA2, JMY, KCMF1, KCNA1, KCNA2, KCND3, KCNH6, KCNH7, KCNIP1, KCNJ2, KCNMB1, KCNMB4, KCNS2, KCNV1, KCTD16, KDM2A, KDM5B, KDM7A, KIAA0513, KIAA1958, KLF6, KLF7, KLHL20, KLHL42, KMT2C, KPNA6, KRTAP1-1, KRTAP4-3, L3MBTL1, LACTB2, LAT, LCK, LCORL, LETM2, LIN54, LMBR1L, LMO4, LRRC49, LRRFIP1, LSM14B, LSMEM1, MACIR, MAP3K1, MAP3K9, MAP7D1, MAPK1IP1L, MAPK4, MAPK8, MASP1, MBNL1, MBNL2, MBOAT2, MCRIP2, MDGA1, MECP2, MED1, MEF2D, MEIS1, MIGA1, MLLT3, MSANTD1, MSL2, MTNR1B, MUCL3, MXRA7, MYO1H, MYO9A, NAA50, NAPEPLD, NBPF11, NCOA1, NCOA2, NCR3LG1, NDEL1, NEDD9, NEK9, NEO1, NEUROD1, NIPAL2, NOL8, NOTCH2, NPL, NR1H2, NR1I2, NR3C1, NRG1, NRXN1, NT5DC2, NUSAP1, NXT2, ODF2L, OGA, OLFML2B, OLR1, OPRL1, ORAI3, ORC2, OSBP2, OTX1, PANK2, PAPPA, PARD6B, PATJ, PCDHA6, PCDHB5, PCGF2, PCYT1A, PDE4D, PDE5A, PDZD2, PHF19, PHF2, PHF7, PHLDB2, PHLPP2, PIK3C2A, PIK3CA, PKNOX1, PNISR, PNLIPRP3, POU2F1, PPIF, PPP6C, PPTC7, PRDM6, PRICKLE2, PRIM1, PRKACB, PRLR, PROM2, PRR23E, PRSS12, PSD3, PTCHD1, PTGFRN, PTP4A3, PTPN13, PTPRK, PURB, RAB11FIP2, RAB5A, RAB9A, RABEP1, RABGAP1, RAD51AP1, RASA2, RBBP8, RBM26, RBMX, RC3H1, RC3H2, REPS2, REV3L, RGPD1, RIC3, RICTOR, RIMS2, RLIM, RNF111, RNF145, RNF187, RNF4, ROBO2, RORA, RSU1, RUNX1, RUVBL1, RWDD1, RYBP, SAMD12, SAR1A, SATB1, SCRN1, SCYL2, SDF4, SEC23IP, SEC61A1, SEL1L3, SESTD1, SGCE, SH3BGRL2, SH3BP2, SH3BP4, SHE, SHROOM3, SIM2, SIX3, SKP1, SLC23A2, SLC30A9, SLC35A3, SLC35B4, SLC35F5, SLC39A3, SLC39A8, SLC60A2, SLC6A6, SLC7A9, SMAP2, SMARCAD1, SOBP, SOCS5, SORBS2, SOX6, SPEF2, SPOUT1, SRP19, SRSF7, STARD3, SUCO, SUPT7L, SV2B, SYNGR3, SYNM, SYPL1, TAOK1, TAOK3, TATDN1, TBC1D9B, TBCK, TBPL1, TCEA2, TENM4, TGFB1I1, THBD, THBS1, THNSL2, THRB, TIMCC, TLE4, TMCC3, TMEM132B, TMEM150A, TMEM154, TMEM161B, TMEM170B, TMEM208, TMEM212, TMEM229A, TMEM230, TMEM248, TMTC3, TNFAIP3, TNRC6A, TNRC6B, TOMM70, TOR1B, TPM3, TRAF5, TRAPPC10, TRAPPC8, TRIM2, TRPM8, TTC8, TTPAL, TVP23A, TWF1, TXK, UBASH3B, UBE2Z, UBTD2, UGGT2, UHMK1, UHRF2, UPP1, USP24, USP6, VAT1L, VCP, VGLL3, VMA21, VPS13A, VPS54, WDFY4, WDR82, XK, XYLT1, XYLT2, YPEL5, YWHAB, ZBTB4, ZBTB44, ZBTB47, ZBTB7C, ZC3H6, ZCCHC24, ZCCHC3, ZFP30, ZFP36L1, ZFP62, ZFP69B, ZMYM6, ZNF142, ZNF26, ZNF28, ZNF280B, ZNF280C, ZNF302, ZNF317, ZNF367, ZNF468, ZNF471, ZNF480, ZNF493, ZNF501, ZNF525, ZNF570, ZNF592, ZNF611, ZNF619, ZNF621, ZNF655, ZNF662, ZNF704, ZNF709, ZNF726, ZNF738, ZNF765, ZNF814, ZNF84, ZNF91, ZNFX1, ZRANB1, ZW10
